Source: Rummagene, which extracts columns of genes from supplementary tables. Genes are given as human symbols even where the study used another organism, and not in the table's order.

Genes (10): ASPM, BUB1B, CCNB1, CDC20, CDCA8, CDK1, DLGAP5, KIF11, NCAPG, TOP2A
Column: GR2022-3217248.nxml--Name
Caption: located, which included CDK1, ASPM, CCNB1, TOP2A, CDC20, DLGAP5, KIF11, BUB1B, CDCA8, and NCAPG (**Table 3**)  Top 10 nodes ranked by the “Degree” method in the protein-protein interaction networkCDK1ASPMCCNB1TOP2ACDC20DLGAP5KIF11BUB1BCDCA8NCAPG

Paper: PMC9509287
